Source: Rummagene, which extracts columns of genes from supplementary tables. Genes are given as human symbols even where the study used another organism, and not in the table's order.

Genes (130): LAMTOR5 RHEB EIF3E FKBP1A PRR5 EIF4B TARBP2 TSC1 EIF4EBP2 LAMTOR4 HSP90AA1 EIF4H MTOR EIF3I EIF4A3 RPS6KB1 RRAGD CNOT9 PIK3CA NUP98 TSC2 RAMAC EIF4E1B LAMTOR1 RRAGC SGK1 PDCD4 PAN3 CNOT2 LARP1 ATXN2 EEF2 GSPT1 EIF4A2 CYFIP1 RPTOR CPEB1 FMR1 CASP8 EIF4E3 DCP2 EIF3A SESN2 PAN2 DEPTOR EIF3G HNRNPD RRAGB EIF4ENIF1 EIF2S1 EIF1AX AGO1 EIF3F DHX9 PTEN EIF2S3 GSPT2 LSM14A AGO2 EIF3D PTBP1 DDX3X TUT4 SMG1 AKT1S1 TNRC6A EIF4G1 ULK1 PCBP2 MAPK11 EIF4EBP1 PARN CNOT6 PSMC4 MAPKAP1 AKT2 MKNK1 TUT7 PAIP1 CNOT7 AKT1 RRAGA CNOT6L PABPC1 EIF3H NGDN NCBP2 EIF4EBP3 SEC13 EIF4G2 MAPK3 XPO5 LAMTOR2 EIF1 MAPK14 RICTOR PRKCA PABPN1 SLC38A9 CNOT8 RACK1 CASP3 EIF4G3 CNOT4 PAIP2 XPO1 DICER1 MAPK1 DHX33 G3BP1 RNMT IRS1 UPF1 EIF4E2 PML DDX6 CNOT3 EIF3M MLST8 RPS6 CNOT1 EIF2S2 EIF4A1 AKT3 EEF1A1 LARP4 EIF3C EIF3B RPS6KB2 NCBP1
Column: 41467_2022_34096_MOESM5_ESM.xlsx-STRING-Gene_names
Caption: Using immunoprecipitation in combination with mass spectrometry, we examined the interactome of EIF4E during RSL**3**  Supplementary Data 3

Paper: PMC9588786
